Source: Rummagene, which extracts columns of genes from supplementary tables. Genes are given as human symbols even where the study used another organism, and not in the table's order.

Genes (43): ACTG2 ADA2 ATP2B4 C1GALT1 CADM1 CCK CCN1 CDH1 CDH3 CHST2 COL1A2 CSRP1 EDA2R EGFL6 EPHA2 FCGBP FEZ1 FILIP1L FMOD FZD2 GAS6 HMGA1 HSPA1A HSPB1 HSPB8 IL11RA LAMB2 LBH MPP1 NBL1 P3H4 PIAS3 PRELP PTGFR PTX3 RABGEF1 SERPINF1 SH3BGRL3 SQSTM1 SRBD1 TMEM132E TPM1 UFM1
Column: 12985_2016_659_MOESM1_ESM.xlsx-R_IOI6_complete_LS_csv-Unnamed_2

Genes (772): AAAS AACS AAK1 ABCB6 ABHD12B ABHD17A ABHD6 ABHD8 ABI2 ABR ACAP2 ACER3 ACLY ACSL6 ADD1 AFAP1 AFF4 AGO1 AGO3 AHCYL2 AIFM1 AIG1 AKAP13 ALG11 ALG5 ALG6 ALG8 ALKBH5 ANAPC5 ANGPTL4 ANKRD11 ANKRD13A ANKRD52 ANTKMT AP2B1 AP3B1 APH1A APOA1 APOO APOOL AQR ARFGAP1 ARHGAP27 ARHGAP35 ARHGAP5 ARHGEF10L ARHGEF12 ARL10 ARL6IP1 ARNT2 ARPC4 ASAH1 ASB1 ASF1A ASH1L ASPH ATF2 ATF6 ATF7IP ATOSA ATOX1 ATP11C ATP13A1 ATP13A3 ATP1A1 ATP2B4 ATP5MC3 ATP6V0B ATP6V0C ATP6V0E1 ATP6V0E2 ATPAF2 ATPSCKMT ATRAID ATXN3 AUP1 B4GALNT3 BACE1 BAHCC1 BAZ2A BCAP31 BCL2 BCL2L13 BICD2 BMP7 BNIP2 BOC BRD4 BSG BTD C18orf32 C19orf25 C1D C1orf53 CAD CADM1 CALR CAND1 CANT1 CANX CAVIN1 CAVIN3 CBS CBX4 CCDC134 CCDC47 CCDC50 CCDC86 CCDC88C CCN1 CCN2 CCNF CCNL2 CD151 CDH2 CDK17 CDK19 CDK6 CEP170 CEPT1 CHCHD2 CHD9 CHTF18 CISD2 CKAP2 CKAP5 CKS1B CLASP1 CLTC CNOT1 CNOT6 COL12A1 COL1A2 COMP COX15 COX4I1 COX6A1 COX7A2 COX7C COXFA4 CRAT CREB3L2 CRLF3 CRLS1 CRYL1 CTH CTSB CTSC CTSV CTSZ CYGB CYLD CYP20A1 CYRIA DAD1 DAP DDHD2 DDO DDOST DDRGK1 DDX17 DDX52 DENND5A DERL2 DET1 DGKZ DHRS7 DIAPH1 DIP2B DLGAP5 DNAAF9 DNAJC1 DNAJC15 DNAJC3 DNAJC5 DNM2 DNMT1 DOCK1 DPM2 DPP8 DPYSL3 DTNA DUSP22 DYNC1I2 EBNA1BP2 ECT2 EDA2R EDC3 EDNRA EGR1 EHBP1 EHMT1 EIF1B EIF4G1 EIF4H EIF5 ELK4 ELMO3 ELMOD2 ELOVL1 EMC1 EMC3 EMC6 EMP2 EN1 EPB41 EPHA2 EPHB2 EPS15 ERG28 ERP29 ERP44 ETNK1 EXOC4 FADD FAF2 FAM171B FAM91A1 FAN1 FAR1 FECH FEM1A FEZ1 FGFR4 FGR FILIP1L FKBP1A FNIP1 FOXO3 FSCN1 FTO FUBP1 FUBP3 FZD2 GATAD2B GBF1 GET1 GFOD1 GHDC GINS4 GIT2 GLI1 GLYR1 GMFB GMPR GMPS GNA13 GNAI3 GNB1 GNB4 GNG12 GPC1 GPD2 GPT2 GPX2 GPX7 GRB2 GRPEL2 GRTP1 GSAP GSE1 HBEGF HDAC7 HDAC9 HDHD3 HECTD1 HELZ2 HGS HID1 HIF1A HLF HMG20A HMGCS1 HNMT HPX HSD17B12 HSDL1 HSP90B1 HSPA13 HSPA1A HSPA5 HSPB1 HSPH1 HTRA1 HTRA2 IARS1 IFNAR1 IGFBP2 IL17RA INCENP IQCE ITGB1 ITM2A ITPA ITSN1 JTB JUP KCTD10 KCTD2 KCTD5 KDELR2 KDM1A KIAA0513 KIF11 KIF23 KIF3A KIF4A LAMB2 LAMTOR2 LAMTOR5 LAPTM4A LARP1 LARP4 LARS2 LDLRAD4 LEO1 LEPROTL1 LGMN LHFPL5 LIMS2 LLGL1 LLPH LMAN1 LMAN2 LMBR1 LMF2 LMNB1 LMNB2 LPCAT3 LRP1 LRPAP1 LRRC17 LRRC8B LSG1 LTAP1 LYRM4 MACO1 MANF MAP1S MAP3K3 MAPK1 MAPK6 MAPRE2 MARVELD2 MAT1A MBD4 MCM6 MCRIP2 MDK MECOM MED13L METAP1 MFGE8 MFN2 MFSD11 MFSD2A MGAT5 MGST1 MIA3 MIB1 MICOS10 MKI67 MKX MLF1 MOB3A MPEG1 MPP1 MPV17L2 MRC2 MRM1 MRPL14 MRPL2 MRPL20 MRPL23 MRPL24 MRPL35 MRPL44 MRPL46 MRPL9 MRPS21 MRPS6 MSI1 MT-ATP6 MT-ATP8 MT-CO1 MT-CO3 MT-CYB MT-ND1 MT-ND2 MT-ND3 MT-ND4 MT-ND4L MT-ND5 MT-ND6 MTCL2 MTMR10 MTMR4 MTMR9 MTPN MVB12B MYC MYEF2 MYH9 MYNN MYO18A NADK NAV1 NBL1 NCAPD3 NCOA6 NCOR2 NDUFB5 NDUFB6 NDUFC2 NDUFS8 NECAP1 NF1 NFATC3 NFRKB NHP2 NHSL1 NIBAN2 NIP7 NKIRAS1 NOTCH2 NOVA1 NPB NPC2 NPFFR1 NPM3 NPTXR NSD1 NSD2 NSF NT5C1A NT5C3A NT5C3B NTMT1 NUDT16L1 NUP160 NUP205 NUS1 OIP5 OPA1 ORMDL2 OSBPL2 OSTC PABIR1 PAK1IP1 PAK2 PAK3 PAM16 PANK3 PAPSS1 PARD3B PARL PARS2 PARVA PBDC1 PBX3 PCSK6 PCYOX1L PDCD4 PDCD6IP PDCL PDIA3 PDIA4 PDK1 PDK3 PDRG1 PDS5A PEAK1 PEF1 PFN2 PGAP2 PGRMC1 PHACTR2 PHB1 PHB2 PHETA2 PHLPP1 PIAS1 PIGT PIK3CA PINK1 PKNOX2 PLAGL2 PLK1 PMEL POLR1F POLR2L POLR3A POLR3B PPFIBP1 PPIB PPIC PPIG PPP1R1B PPTC7 PRADC1 PRDX4 PRELID1 PRKCA PRKCI PROCA1 PRPF8 PRPS2 PRRC2B PRRX2 PSMD2 PTGDS PTGFR PTK7 PTPN1 PTRH2 PTTG1IP PTX3 RAB11FIP2 RAB11FIP4 RAB22A RAB34 RABGAP1 RABGEF1 RACGAP1 RAD23A RAI1 RALBP1 RALGAPB RAPGEF1 RARRES1 RASAL3 RBM33 RC3H2 RCOR1 REEP5 RERE RFX7 RHOG RNF121 RNF130 RNF151 RNMT RPL13 RPL14 RPL23A RPL24 RPL29 RPL32 RPL35 RPL35A RPL36 RPLP0 RPLP1 RPLP2 RPN1 RPP14 RPS10 RPS15 RPS15A RPS16 RPS2 RPS20 RPS21 RPS23 RPS26 RPS27A RPS28 RPS29 RPS6KL1 RPSA S100A11 S100A4 SARAF SAT1 SBF1 SBF2 SCARB2 SDF2 SDF4 SEC11A SEC11C SEC22A SEC24D SEC62 SECISBP2L SELENOK SELENOS SERPINE2 SETD2 SETD7 SH3BGRL SHF SIGMAR1 SIK2 SIN3A SKA3 SLC10A4 SLC16A1 SLC20A1 SLC25A14 SLC25A6 SLC29A1 SLC2A1 SLC2A3 SLC30A5 SLC35B1 SLC35B3 SLC35F2 SLC35F6 SLC38A2 SLC39A9 SLC43A3 SLC5A6 SLC7A3 SLC7A5 SLC7A6 SMAD2 SMAD5 SMARCA4 SMARCC1 SMC2 SMIM12 SMPD1 SNAP29 SNRNP27 SNRPA1 SNRPD1 SNRPE SNRPG SPAG9 SPATA2L SPCS2 SPCS3 SPECC1L SPRED2 SQSTM1 SRF SRM SRPK1 SRPRA SSR2 SSR3 ST3GAL6 ST7 ST7L STARD3 STARD4 STAT1 STAU1 STK38L STT3A SULF2 SWAP70 SYNGR2 SYNRG SYS1 SYVN1 TACC1 TAF1D TAOK1 TAPBP TBC1D12 TBC1D22A TBC1D7 TBCA TBL2 TCF12 TCF20 TEAD1 TEF TELO2 TF TFDP2 TICRR TIMM13 TIMM22 TIMM8A TIMMDC1 TIMP2 TJP1 TLCD1 TLN1 TLN2 TMBIM1 TMCO1 TMCO6 TMED4 TMEM101 TMEM115 TMEM138 TMEM167B TMEM18 TMEM201 TMEM203 TMEM248 TMEM258 TMEM39B TMEM87A TMEM9B TMUB1 TMX3 TNFRSF21 TNFSF10 TNIK TOLLIP TOMM20 TOP1 TOP2A TOR1A TOR1AIP1 TP53INP1 TPR TPX2 TRAM1 TRAM2 TRIM59 TRMT1L TRPS1 TSPAN3 TSPAN4 TSPAN6 TTC3 TTK TTLL12 TUB TUSC3 TVP23B TWNK TXNDC12 UACA UAP1L1 UBE2O UBE2Q1 UHRF1 UPF1 UQCR10 UQCR11 USP3 USP38 USP40 VASH1 VCL VIPAS39 VMP1 VOPP1 VTN VWA8 WAPL WASF2 WDR81 WDTC1 WNK1 WWTR1 XPA YAP1 YIPF6 YLPM1 ZBTB11 ZBTB33 ZBTB44 ZBTB46 ZC3H7B ZCCHC24 ZDHHC16 ZDHHC6 ZMIZ1 ZMPSTE24 ZMYND8 ZNF217 ZNF516 ZNF609 ZNHIT3
Column: 12985_2016_659_MOESM3_ESM.xlsx-R_IOI9_complete_LS_csv-Unnamed_2

Genes (705): AAAS AAK1 ABCB6 ABHD12B ABHD17A ABI2 ABR ACAP2 ACLY ADD1 AEBP1 AFAP1 AFF4 AGO3 AHCTF1 AIFM1 AIG1 AKAP13 ALG6 ALKBH5 ANGPTL4 ANKFY1 ANKRD11 ANKRD13A ANKRD13C ANKRD52 ANLN ANTKMT ANTXR2 AP3B1 APH1A APOA1 APOOL AQR ARFGAP1 ARHGAP27 ARHGAP35 ARHGAP5 ARHGEF12 ARK2C ARL14EP ARL6IP1 ARNT2 ARPC4 ARPP19 ASAH1 ASB1 ASF1A ASPH ATF7IP ATOSA ATOX1 ATP13A1 ATP13A3 ATP1A1 ATP6V0B ATP6V0C ATP6V0E2 ATPAF2 ATRAID ATXN1L ATXN2 ATXN3 AUP1 AURKA BACH1 BAZ2A BBS9 BCAP31 BCL2L13 BMP7 BNIP2 BNIP3L BOC BRD4 BSG C18orf32 C1orf53 C6orf62 CAD CALR CAMKK2 CAND1 CANT1 CANX CAVIN3 CBS CCDC134 CCDC47 CCDC88C CD151 CDC42BPB CDK17 CDK19 CDK6 CDKN2AIP CEP170 CHD9 CHST2 CISD2 CKAP5 CLASP1 CLASP2 CLCN7 CLTC CLTCL1 CLUH CNOT1 COLEC12 COMT COX15 COX6A1 COX7C COXFA4 CPSF2 CREB3L2 CRK CSDE1 CTSA CTSB CTSC CTSV CTSZ CXXC5 CYGB CYLD CYP20A1 CYRIA CYTH1 DAD1 DAP DDOST DDRGK1 DENND5A DERL2 DET1 DGKE DGKZ DHRS3 DHRS7 DHX37 DIAPH1 DIP2B DIS3L DLGAP5 DNAAF9 DNAJC1 DNAJC15 DNAJC19 DNAJC3 DNAJC5 DNMT1 DNTTIP1 DOCK1 DOCK7 DPM2 DPP8 DPYSL3 DUSP22 DYNC1I2 ECT2 EDC3 EDNRA EGFL6 EGR1 EHMT1 EIF4G1 EIF4H ELMO3 ELMOD2 ELOVL1 EMC3 EMC7 EMILIN2 EPB41 EPS15 ERG28 ERP29 ERP44 ETNK1 FADD FAF1 FAF2 FAM168B FAM171B FAM174B FAN1 FAR1 FECH FEM1A FKBP10 FKBP7 FLII FLNB FMOD FNBP1L FNIP1 FSCN1 FTH1 FTO FUBP1 FUBP3 FZD2 GAA GALNT17 GARNL3 GAS6 GATAD2B GBF1 GET1 GFOD1 GIT2 GLB1L GLI1 GLYR1 GMFB GMPR GMPS GNA11 GNA13 GNB1 GNB4 GNMT GPD1L GPHN GPT2 GPX2 GPX7 GRB10 GRB2 GRPEL2 GRTP1 GTF2A1 GTSE1 HDAC9 HDHD3 HDLBP HELZ2 HID1 HIF1A HIRA HLF HM13 HMG20A HMGA1 HMGCS1 HNMT HNRNPK HPS3 HPX HS1BP3 HSD17B12 HSDL1 HSP90B1 HSPA4L HSPA5 HTRA1 HTRA2 IFNAR1 IFT57 IGFBP2 IGSF21 IL11RA IQCE ITM2A ITSN1 JAK1 JTB JUP KAZALD1 KCTD10 KDELR2 KDM1A KIF11 KIF1B KIF3A KIF4A KPNA1 LAMTOR2 LAPTM4A LARP1 LARP4 LEPROTL1 LIMA1 LIMS2 LLGL1 LMAN1 LMAN2 LMBR1 LMNB1 LMNB2 LMX1B LONP2 LONRF3 LPCAT3 LRPAP1 LRRC17 LRRC8B LTAP1 MAGT1 MANF MAP1S MAP3K3 MAP4 MAPK1 MAPK6 MAPRE2 MAT1A MCM6 MCRIP2 MDK MECOM MED13L MED14 METAP1 MFAP2 MFGE8 MFN2 MFSD2A MGAT5 MGST1 MIB1 MKI67 MKX MLF1 MPV17L2 MRC2 MRPL2 MRPL23 MRPL24 MRPL46 MRPL9 MRPS21 MRPS6 MSI1 MT-ATP6 MT-ATP8 MT-CO1 MT-CO3 MT-CYB MT-ND1 MT-ND2 MT-ND3 MT-ND4 MT-ND4L MT-ND5 MT-ND6 MTCL2 MTMR10 MTMR4 MTMR9 MTPN MVB12B MYH9 MYO18A MYO1C NADK NAMPT NAV1 NCAPD3 NCAPG NCBP1 NCOA4 NCOA6 NCOR2 NCSTN NDRG1 NDUFB5 NDUFB6 NDUFC2 NDUFS2 NECAP1 NF1 NFATC3 NFYA NGLY1 NHP2 NIBAN2 NIP7 NISCH NOTCH2 NPB NPC2 NPFFR1 NPTXR NSD1 NSD2 NSF NT5C1A NT5C3A NTMT1 NUDT16L1 NUP160 NUP205 NUP214 ORMDL2 OSBPL2 OSTC PACSIN2 PAK2 PAK3 PAM16 PANK3 PAPSS1 PARD3 PARD3B PARVA PBDC1 PCBD2 PCOLCE2 PCYOX1 PCYOX1L PDCD6IP PDCL PDIA3 PDIA4 PDK1 PDP1 PDRG1 PDS5A PDXK PEAK1 PGAP2 PHACTR2 PHB2 PHKB PIGS PIGT PIGX PIK3CA PINK1 PLAGL2 PMEL PMP22 POFUT4 POLR1A POLR2L POLR3A POLR3B PPDPF PPFIBP1 PPIB PPIC PPM1B PPP1R1B PPP2R5C PPP3CA PRADC1 PRDX4 PRELID1 PRELP PRKAR1A PRKCI PRKG1 PROCA1 PRP4K PRPF8 PRRC2B PRRX2 PTPN1 PTPN11 PTRH2 PTTG1IP PTX3 PXDN QKI QRICH1 RAB11A RAB11FIP2 RAB11FIP4 RAB22A RABEP1 RABGAP1 RAD23A RAI1 RALGAPB RAP2A RAPGEF1 RARRES1 RASSF3 RBM33 RC3H2 RCOR1 RDX REEP5 RFX7 RHOG RIF1 RNF121 RNF130 RNF170 RNGTT RNMT RPGR RPL13 RPL23A RPL24 RPL35 RPL35A RPL36 RPL39 RPLP0 RPLP1 RPLP2 RPN1 RPP14 RPS15 RPS15A RPS16 RPS2 RPS20 RPS21 RPS26 RPS27A RPS28 RPS29 RPS6KA3 RRBP1 S100A4 SAT1 SATB2 SBF1 SBF2 SBNO1 SCAF11 SCARB2 SCO1 SDF2 SEC11A SEC11C SEC14L1 SEC23IP SEC24C SEC24D SEC61A2 SEC62 SECISBP2L SELENOK SERPINE2 SERPINF1 SETD2 SETD7 SFRP2 SH2B2 SHCBP1 SHF SIGMAR1 SIL1 SIN3A SIPA1L1 SKIL SLC25A24 SLC25A36 SLC29A1 SLC2A8 SLC35B1 SLC35F2 SLC35F6 SLC43A3 SLC7A5 SMAD2 SMARCA2 SMARCA4 SMARCC1 SMC2 SMCHD1 SMIM12 SMPD1 SNAP29 SNRNP200 SNRNP27 SNRPA1 SNRPD1 SNX1 SNX8 SOWAHC SPAG9 SPARC SPCS2 SPCS3 SPECC1L SPOCK2 SRBD1 SRF SRPRA SSR2 SSR3 STARD3 STARD4 STAT1 STAU1 STK3 STRADB STRN3 STT3A STXBP1 SUZ12 SVIL SWAP70 SYNGR2 SYNRG SYS1 SYVN1 TAB2 TACC3 TAF1D TAOK1 TBC1D22A TBC1D7 TBL2 TCF12 TCF20 TEAD1 TELO2 TEX47 TF THEM5 TICRR TIMCC TIMM22 TIMM8A TIMMDC1 TJP1 TLCD1 TLN1 TLN2 TMBIM1 TMCO1 TMED4 TMEM101 TMEM115 TMEM119 TMEM138 TMEM161A TMEM167B TMEM18 TMEM248 TMEM260 TMEM39B TMEM41A TMEM94 TMUB1 TNIK TNKS TOLLIP TOP1 TOP2A TP53INP1 TPM1 TPP1 TPR TPX2 TRAM1 TRMT1L TSPAN3 TTC3 TTK TUB TUSC3 TWNK TXNDC12 UACA UAP1L1 UBE2O UBR5 UFSP2 UGP2 UHRF1 UPF1 UPF3B USB1 USP15 USP3 USP38 USP4 USP8 VASH1 VCL VCPIP1 VIRMA VOPP1 VTN VWA8 VWCE WAPL WASF2 WDFY1 WDR48 WDR81 WWTR1 XPA XPO1 ZBTB11 ZBTB33 ZBTB44 ZC3H7B ZCCHC24 ZMIZ1 ZMPSTE24 ZMYND8 ZNF516 ZNF609 ZNF644 ZNHIT3 ZWILCH
Column: 12985_2016_659_MOESM2_ESM.xlsx-R_I6I9_complete_csv-Unnamed_2

Paper: PMC5139146
